Paper: PMC7673055
Source: Rummagene, which extracts columns of genes from supplementary tables. Genes are given as human symbols even where the study used another organism, and not in the table's order.

Column: Supplemental_tables.xlsx-工作表1-Gene_Symbol
Caption: Supplemental Material, Supplemental_tables - Identification of CDCA8, DSN1 and BIRC5 in Regulating Cell Cycle and Apoptosis in Osteosarcoma Using Bioinformatics and Cell Biology  Click here for additional data file
Genes (736): A2M, ABCC1, ABHD3, ABHD4, ABL1, ABR, ACADM, ACAN, ACO1, ACOX2, ACTB, ACTN1, ACTR6, ADAMTS1, ADAMTS2, ADAR, ADCY9, ADD1, ADD3, ADH1B, ADH5, ADM, ADRA2A, AEBP1, AHNAK2, AK1, AK2, AKR1C1, AKR1C2, AKR1C3, ALCAM, ALPL, ANGPTL2, ANPEP, ANXA11, ANXA4, ANXA7, AOX1, AP2B1, AP2S1, APEH, APLP2, APOLD1, APPL2, ARHGAP1, ARHGDIA, ARHGDIB, ARID1A, ARID5B, ARL2, ARL5A, ARL6IP5, ARMC9, ASAP3, ASPM, ATP2B4, ATP6V0B, ATP6V0E2, ATP8B1, AVPI1, BAD, BAZ1A, BCL2L1, BCL7B, BDKRB2, BDNF, BIN1, BIRC5, BLTP2, BMERB1, BOLA2, BST1, BTBD2, BTBD3, C11orf68, C1R, C2CD2, CA12, CALD1, CALHM2, CALM3, CALR, CAMTA2, CAP2, CAPN1, CARS2, CAV1, CAV2, CAVIN1, CAVIN3, CBR3, CBX3, CBX6, CBX7, CCDC85B, CCDC92, CCL2, CCN1, CCN2, CCN5, CCT6A, CD151, CD200, CD248, CD44, CD53, CD59, CD81, CDC23, CDC42BPB, CDC42EP1, CDH13, CDK16, CDKN1B, CEBPB, CEMIP, CENPA, CENPB, CENPE, CEP350, CERKL, CES2, CFB, CHI3L1, CHMP2B, CHPF, CITED2, CIZ1, CKS2, CLEC3B, CLIC3, CLIC4, CLIP3, CLTB, COL6A1, COL8A1, COMT, COX7B, COXFA4, CPE, CPVL, CPZ, CRAT, CRIM1, CRLF1, CSNK2A2, CSRP2, CSTA, CTBP1, CTNS, CTSA, CTSB, CTSL, CXCL10, CYCS, CYP1B1, CYRIB, CYTL1, DAG1, DAPK3, DCLK1, DCTN1, DDAH1, DDB2, DDX18, DENND10, DEPP1, DESI2, DGKA, DHCR24, DLGAP4, DLGAP5, DMPK, DOK4, DPP4, DRAM1, DRAP1, DSTN, DTWD1, DUSP14, ECM1, EDNRA, EFEMP1, EFEMP2, EFHD2, EGFR, EHBP1L1, EHD1, EHD2, EIF2S1, EIF3F, EIF4E, ELN, EML4, EMP1, ENDOD1, ENG, EPAS1, EPHX1, EPS8L2, ERBB2, ERCC2, ERG28, ERLIN1, ERLIN2, ESYT1, ETHE1, FABP5, FADS3, FAM89B, FANCL, FAP, FARP1, FAS, FASTKD1, FBLN1, FBLN2, FBLN5, FBN1, FEN1, FEZ1, FGF2, FGF7, FHL1, FHL2, FKBP8, FMOD, FMR1, FN1, FOSL1, FPR3, FST, FSTL3, FTH1, FXYD5, FYN, FZD7, G0S2, G6PD, GAA, GADD45A, GALNT12, GALNT2, GAS1, GAS6, GATM, GCLM, GDF15, GDF5, GEM, GFPT2, GGCT, GGH, GLB1, GLS, GMDS, GPR176, GPRC5A, GPS2, GPX4, GPX7, GRAMD2B, GREM1, GREM2, GRHPR, GRINA, GSDME, GSTT1, GTF2H2, GTF2H5, GUCY1A1, H2AC18, H2AZ1, H3-3A, HACD1, HAUS2, HBA1, HBB, HCFC1R1, HEBP1, HEG1, HEPH, HEXA, HEY1, HGS, HIPK1, HK1, HLA-DRA, HLA-DRB1, HLTF, HMGB1, HMGN3, HMMR, HNRNPA2B1, HNRNPA3, HNRNPH1, HNRNPR, HOMER3, HOXA11, HOXB7, HPRT1, HSP90AA1, HSP90B1, HSPA13, HSPB6, HSPG2, ICAM1, ICE1, ID4, IDI1, IDUA, IFT25, IGFBP3, IGFBP4, IGFBP5, IGFBP6, IL11RA, IL13RA2, IL26, IL6, IMPA1, INSIG1, INTS8, IRS2, ISLR, ITGA4, ITGA5, ITGBL1, ITM2A, ITPR3, IVNS1ABP, JMJD1C, JUND, KANK2, KCNE4, KCNK2, KCTD9, KDSR, KIAA0513, KIF4A, KLF4, KPNA2, KRT14, KRT19, KRT7, LAMA2, LAMP1, LAPTM4B, LAPTM5, LCP1, LDLR, LEPR, LGR5, LIMA1, LIMS2, LMNA, LOXL1, LOXL2, LPAR1, LPCAT4, LRP10, LRRC2, LRRC32, LRRC40, LSM5, LSS, LYPLA1, LYZ, MACROH2A1, MAD2L1, MAFF, MAGOH, MALL, MAN1C1, MAN2B2, MAP1A, MAP2K2, MAP3K12, MAP3K6, MARCKS, MAT2A, MBP, MCAM, MCM3, MDFI, ME2, MEF2C, MEGF6, MEGF9, MEOX2, METTL22, MFAP5, MFGE8, MGAT4B, MICAL1, MICU1, MINK1, MKI67, MMP14, MMP24OS, MN1, MOCOS, MORC4, MOXD1, MPG, MRPL35, MRPL42, MSRB2, MTF2, MTUS1, MVP, MYCBP, MYH9, MYL5, NAB2, NACC2, NAGLU, NAPA, NASP, NBL1, NDC1, NDC80, NDUFS5, NDUFS6, NEK7, NES, NGF, NME1, NMT2, NOC3L, NPC1, NPDC1, NPEPPS, NPIPA1, NPR3, NQO1, NR1H2, NT5E, NTRK2, NUCB1, NUP107, OLFML1, OPTN, ORC6, OSMR, OSR2, PAICS, PALM2AKAP2, PAMR1, PAPOLA, PARVA, PARVB, PCDHGA1, PCDHGA11, PCDHGA3, PCDHGC3, PCK2, PCYOX1, PDAP1, PDCD4, PDLIM2, PDLIM4, PDLIM7, PDXK, PEA15, PEBP1, PENK, PERP, PFN1, PGAP6, PGF, PGK1, PGLS, PGRMC2, PHACTR2, PHLDA2, PHLDA3, PHYH, PIEZO1, PINK1, PIP5K1C, PITRM1, PITX1, PKM, PKN1, PLAGL1, PLEC, PLEKHF1, PLEKHM1, PLEKHM2, PLIN3, PLOD3, PLPP3, PMM1, PMS1, PNN, PNPLA2, PNPLA6, POLR2L, POP5, POPDC3, PPDPF, PPL, PPP1CB, PPP1CC, PPP1R13L, PPP1R15A, PPP1R3C, PPP3CB, PPT1, PRAF2, PRIM1, PRKACA, PRKCSH, PRKDC, PRPF40A, PRR11, PRRC2C, PRUNE2, PSME4, PTGDS, PTGIS, PTP4A2, PTPRG, PUM2, PXN, PYGB, QSOX1, RAB21, RAB23, RAB3B, RAB7A, RAB9A, RABGAP1, RANBP2, RANBP9, RARA, RARG, RBM25, RBMS1, RBPMS, RCAN2, RECK, RELA, RETREG2, RFC5, RFNG, RGS20, RHBDF1, RHOD, RNF138, RNF141, RNF144A, RNH1, ROR1, RPA3, RPL31, RPS6KA2, RRAS, RRM2, RTN3, RTN4, S100A6, SCAMP4, SCCPDH, SCRG1, SCRN1, SEL1L3, SELENOP, SEMA3B, SEMA3C, SERP1, SERPINE1, SERPINE2, SF3A2, SF3B1, SGSH, SH3BGRL3, SH3GL1, SH3GLB2, SHISAL1, SHOC2, SIX2, SLC14A1, SLC1A5, SLC2A4RG, SLC30A1, SLC35E1, SLC3A2, SLC75A1, SLC7A11, SLC7A8, SLC9D1, SLIRP, SMAD3, SMARCA5, SMARCD3, SMC1A, SMC4, SMPD1, SMURF2, SNED1, SNRNP200, SNRPA1, SNRPG, SNX10, SNX4, SOCS5, SOD2, SOD3, SORBS2, SORBS3, SPATA20, SPDL1, SPOCK1, SPON2, SPP1, SPTAN1, SPTSSA, SQOR, SQSTM1, SRSF1, SRSF3, SRSF7, SSH1, ST6GALNAC4, STAG2, STAM, STAT1, STAT6, STC2, STEAP1, STK17A, STK26, STOM, STON1, STS, SUB1, SYNC, SYNGR2, SYNJ2, SYPL1, TBC1D17, TBC1D2, TBC1D4, TCEA2, TCF7, TDG, TFE3, TFPI, TFPI2, TGFBR3, TGIF1, TGM2, TGS1, THBS1, THBS2, TIA1, TIMM8B, TIMP2, TIMP3, TJP2, TLN1, TM4SF1, TMBIM1, TMEM115, TMEM259, TMEM43, TMEM47, TMEM50A, TMF1, TNFAIP6, TNFRSF11B, TNFRSF21, TNS1, TNS2, TNXB, TOM1, TOP1, TOPBP1, TP53, TPD52L1, TPGS2, TPM2, TPM4, TPP1, TPRKB, TRA2B, TRAF3IP2, TRAM2, TRIB3, TRIM24, TRIOBP, TRIP6, TSC2, TSPAN13, TSPAN4, TSPAN6, TSPO, TUBB6, TUFT1, TXNRD1, UAP1L1, UBXN6, UCP2, UGCG, UROS, VAMP3, VAT1, VCL, VEGFB, VEGFC, VGLL3, VIM, VPS51, WARS1, WASF3, WASHC2C, WBP2, WDR1, WDR13, WDR45, XPNPEP1, XYLT1, YTHDF3, ZBTB7A, ZDHHC7, ZFP36, ZFP36L2, ZFPL1, ZFYVE21, ZMAT3, ZNF160, ZNF580, ZWINT, ZYX
